Gene lists read by software from the paper's tables and supplementary files (Rummagene). Names were converted to human gene symbols, whatever the organism studied; row order is not kept.

Genes (26): ACTB AMOTL2 AREG ATF3 BCAR3 CCN2 DUSP1 EEF1A2 EGR1 FOS FOSL1 GAPDH IER3 JUN JUNB MCL1 MYC PLK2 RPL10A RPL23A RPL7 RPS15A RPS18 SGK1 SPRY2 WEE1
Column: FEB2-599-415-s001.pdf-0-gene

Paper: PMC11808429
